Gene lists read by software from the paper's tables and supplementary files (Rummagene). Names were converted to human gene symbols, whatever the organism studied; row order is not kept.

Genes (11): ACKR3 ALPL BGLAP BMP2 COL1A1 CSF3 GAPDH IL6 LIF RUNX2 VEGFD
Column: 13018_2023_Article_3767.nxml--Gene_names
Caption: family transcription factor 2 (RUNX2), BMP2, bone gamma-carboxyglutamate protein (BGLAP), collagen type I alpha **1**  Primers sequence used for qRT-PCRIL6LIFCSF3RUNX2BMP2COL1A1BGLAPACKR3VEGFDALPLGAPDH

Paper: PMC10088166
